Paper: PMC3411659
Gene lists read by software from the paper's tables and supplementary files (Rummagene). Names were converted to human gene symbols, whatever the organism studied; row order is not kept.

Column: pone.0042341.s008.xlsx-Sheet1-Unnamed_1
Caption: some of these hits have previously been confirmed in published pooled shRNA screens [4] (**Table S3**)  List of primary hits identified in the HEK293 viability screen and overlap with the literature. (XLSX)  Click here for additional data file
Genes (76): ALDH18A1 ANAPC7 BAP1 BUB1B CASK CAT CCNC CDC5L CDK7 CEACAM4 CERK CNOT4 COL4A1 COPS2 COPS4 CSNK1G3 CTSC CYLD DAPK1 EIF2AK4 EIF3A F8 FANCL FBXO9 FGF21 HGS KCNA10 KCNA2 KCNC2 KCNC3 KEAP1 KHK KLHL6 MAP3K4 MAP3K8 MAST1 MCM7 MED23 MYC NANS NSD3 OXCT1 PCGF2 PI4KA PKN1 PLK1 PPM1G PPP1R15B PSIP1 PSTPIP2 PTK2B PTPRN RAC1 RAD23B RBX1 RNF138 RNF186 SENP7 SERPINI2 SOCS1 SOCS4 SSH2 STK39 TAF1 TF TIMP2 TYK2 UBA1 UBA2 UBE2J1 UBE2K UCKL1 ULK1 USP1 XPO1 XYLB

Column: pone.0042341.s007.xlsx-2A-Unnamed_6
Caption: shRNA abundance, respectively in the selected cell population (primary hits and data shown in **Table S2**)  List of primary hits identified in the HEK293 viability screen. (XLSX)  Click here for additional data file
Genes (462): ABCA1 ABCC8 ACAT1 ACOX3 ACSM3 ACTN2 ACTR10 ACTR3 ACVR2B ADAMTSL5 ADAP1 ADCY5 ADGRG5 AFG1L AFG2A AHCTF1 AHSG AHSP AKR1C3 AP1B1 ARAP1 ARAP3 ASPH ATOH7 ATP1B2 ATP5F1A ATP5PF ATP5PO ATP6V0D1 AUH AXIN1 B3GALNT2 BAG1 BCAS1 BCL2A1 BCO2 BDH1 BDP1 BLK BLOC1S4 BSCL2 BUB1B BUD31 CA5B CA7 CABYR CAMK1G CAPN1 CASP8 CATSPER1 CCL18 CCNJL CCT3 CCT5 CD58 CD80 CDC45 CDC5L CDK4 CDKL3 CEP192 CEP97 CETN2 CHD2 CHERP CIZ1 CKS2 CLDN1 CLDN20 CLSTN2 CNTN3 COPA COPG1 COPS4 COPS8 COPZ2 CORO2A CORO2B CPSF6 CREG1 CROT CSE1L CSNK1A1 CST8 CTSD CTSH CUL5 CYP4F3 DAAM1 DARS1 DBT DCAF1 DCTN2 DCTN3 DDX49 DHRS12 DHX29 DHX32 DHX38 DIS3 DKC1 DKK3 DNAJA4 DNMT3A DNTTIP2 DTX4 DVL2 DYNLT1 DYNLT3 DZIP1L EID1 EIF2B5 EIF2S1 EIF3F EIF3G EIF3L EIF4A1 EIF4A3 EIF6 ELL3 EN2 EPC2 ERAP1 ERBB3 ERCC1 ERH ERICH1 ESR1 EXOC3 EXOSC3 EXOSC4 EYA3 FANCC FBXO38 FBXO39 FBXO46 FBXO8 FEM1C FGFBP1 FIGLA FLVCR1 FXR2 GABBR1 GABRQ GAL3ST1 GALNT12 GALR2 GATA2 GBP1 GDF2 GEMIN6 GFPT1 GGA1 GLS2 GNGT1 GOLGA4 GOLIM4 GPR157 GPR160 GPR3 GRAP2 GSPT1 GSTO1 GSTT1 GZMB H4C2 HDAC2 HDAC3 HERPUD2 HES2 HMMR HNF4G HPS4 HS2ST1 HS3ST4 HSD17B2 HSPA4 HSPA8 HTR3C IARS1 IDH2 IDS IFNGR1 IGSF22 IK IL20 IL27RA IL7R ILF3 INCENP INHBB INPP1 INPP5F INPPL1 INTS7 IPO11 IPO9 ISCU ISG20L2 JCHAIN KAT8 KDSR KIF7 KLHL27 KRT25 KRTAP12-2 KRTAP19-1 KRTAP19-3 KRTAP4-2 LALBA LAMC1 LENEP LENG8 LMNB1 LPAR1 LRP2 LRP2BP LSM3 MAGOH MAN2A1 MAPRE3 MARK3 MASP1 MATN2 MCM3AP MCM6 MDN1 MED11 MED23 MED7 MGA MIA3 MICA MLF1 MN1 MNDA MOB4 MOBP MPC2 MPO MTHFD1L NAA15 NCALD NCAN NCBP1 NECAB1 NEK1 NEUROD6 NFKB1 NFS1 NFU1 NGEF NIP7 NKX2-8 NOL8 NOP53 NPEPPS NSMCE2 NUDT21 NUP43 NUSAP1 OAS1 OPA1 OSGIN2 PA2G4 PABPN1 PADI6 PAPSS1 PAQR3 PARP15 PASK PCGF2 PCYOX1L PDE12 PDP2 PDSS2 PFDN4 PFKFB3 PGAP1 PHACTR2 PI4K2A PIGL PKD1L3 PKLR PLA2G15 PLAAT3 PLAGL2 PLXNB3 PM20D2 PMEPA1 POLD1 POLR1B POLR1F PPA1 PPL PPP2CA PRKAR2B PRNP PRP4K PRPF18 PRPF19 PSMB5 PSMC6 PSMD12 PSMD14 PTPRB PWP1 PWP2 RAB15 RAB23 RAB35 RAB5B RACGAP1 RALB RAPGEF1 RBBP6 RBBP7 RBX1 RCL1 REG4 RETN RHOU RIC3 RIMS1 RNF125 RNF180 RNF6 RNF7 RNGTT ROBO4 RORA RPL13 RPL38 RPL7A RPP25 RPS25 RPS6 RRAD RRM2 RRS1 RSPH1 RTEL1 RTN4 RTN4IP1 RTP1 SAMM50 SAP30BP SAR1A SART1 SART3 SCD5 SCO1 SDHC SELE SERINC3 SF3B6 SGCG SHMT1 SIRPB2 SLC12A4 SLC15A4 SLC17A6 SLC25A28 SLC25A3 SLC34A3 SLC35A3 SLC35B1 SLC38A5 SLC4A9 SLITRK6 SMAD6 SMAP2 SMARCA5 SMC4 SNRNP27 SNX20 SNX21 SNX3 SPACA4 SPATA17 SPC24 SPINK6 SPTLC2 SRD5A2 SRGN SRPK1 ST6GAL2 ST8SIA3 STAT2 STIL STK4 STOM STUB1 STX19 STX8 SUCLA2 SUV39H2 SYF2 SYNE1 SYT12 SYTL1 TACC3 TAF1 TAF1A TBC1D8 TBCD TBR1 TBX3 TGM4 THOC1 THOC5 THOC7 THY1 TIMP2 TM4SF20 TMEM100 TMEM154 TMEM17 TMEM39A TMEM59 TMPRSS11F TNFRSF1A TNNT3 TOP3A TPD52L2 TPD52L3 TREM1 TRIB1 TRIP13 TRPV1 TSPAN13 TSPAN2 TTK TUBB1 TUBGCP3 TXN TYK2 U2AF1 UBA1 UBA52 UBE2D1 UBE2O UCP1 UGT2A3 UQCR10 UQCRB UQCRC2 USO1 UTP15 UTP18 VCPIP1 VDR VLDLR VN1R1 VN1R3 VSX1 WLS XPO1 XRN2 YME1L1 ZAR1 ZMYM5

Column: pone.0042341.s007.xlsx-2B-Unnamed_6
Genes (489): ACOX3 ACTR10 ACTR3 ACTRT1 ACVR2B ADAMTS16 ADAMTSL5 ADCY5 ADD3 ADK ADRA2A AFG2A AGAP3 AHCTF1 AHSG AHSP AP1B1 ARL14 ASIC5 ASXL2 ATF2 ATG4C ATP1B4 ATP5F1A ATP5F1C ATP5MK AUH BAG1 BAG5 BAGE BAP1 BCL6 BMP7 BMP8A BNC1 BPIFB2 BSCL2 BTG3 BUB1B BUD31 C1QBP C1S C2CD2L CADPS CALB1 CAMLG CASP3 CASP8 CAST CATSPER1 CBX7 CCL24 CCND1 CCT3 CCT5 CD180 CD36 CD52 CD69 CDC5L CDK4 CDK7 CDKL1 CEACAM5 CEP192 CHD2 CHIA CHPT1 CHRNA9 CIZ1 CLDN12 CLK1 CLMP CLSPN CMKLR1 CNGB3 CNTN3 CNTNAP2 COL11A2 COL17A1 COLQ COPB1 COPS2 COPS4 COPS8 COQ10A CORIN CORO2A COX7A2 CPA6 CPSF6 CRCT1 CREBL2 CROT CSE1L CSF1R CSNK1A1 CTNNAL1 CTSH CUL5 CXCR4 CYB561 CYFIP1 CYP17A1 DARS1 DBR1 DBT DCAF1 DCD DCTN2 DCTN3 DCTN4 DDB2 DDOST DDX47 DDX49 DHX29 DHX9 DIAPH1 DISC1 DKC1 DMRT2 DNAJA4 DNTTIP2 DSC1 DUOXA1 DVL2 EBF2 EBI3 EEF2K EIF2AK2 EIF2B5 EIF2S1 EIF3G EIF4A1 EIF4A3 EIF6 ELOVL4 EN2 ERAP1 ERCC6 ESR1 ETV1 EXOSC3 EXOSC4 EXOSC8 EXT1 F9 FA2H FAH FANCC FBXO33 FGF18 FLNB FMR1NB FNBP4 FRS3 FXR2 G6PC2 GABARAPL1 GABPA GADD45B GALNT12 GATA3 GFPT1 GKN2 GNA14 GNGT1 GOLIM4 GPNMB GPR32 GPR52 GRAP2 GSPT1 GSTT1 GUCY1A2 H4C2 HACD1 HCN1 HIF3A HIRA HMGCL HNF4A HNF4G HOOK2 HPS4 HRG HSPA8 HTR3C IARS1 IDH2 IFI44 IFIT1 IFITM2 IFT54 IL18 IL2 IL25 IL27RA IL36G IL4R INCENP INHBB INTU IPO11 ISCU ISG20L2 ITGA8 ITGB1 ITGB8 JAK2 JPH4 KAT2A KDSR KIF3C KLK14 KPNA5 KPTN KRT74 KRTAP10-10 KRTAP19-3 LAMTOR3 LCE5A LIF LIN9 LMNB1 LPAR1 LSM2 LSM3 LSM4 MACF1 MAEA MAGOH MAN2A1 MAP3K14 MAP3K9 MAPK8IP2 MAPRE3 MASP1 MCM3AP MCM6 MDH1 MDH1B MDN1 MED11 MED23 MED7 MFAP5 MIA3 MIEF1 MLH1 MNDA MOB4 MPC2 MPP1 MSMO1 MT1X MTA2 MYBL1 MYH15 NAA15 NCBP1 NFKB1 NIP7 NKG7 NKX2-8 NLGN4X NOL8 NOP53 NPEPPS NPSR1 NPVF NQO1 NSMAF NSMCE2 NUMB NUSAP1 OPA1 OSBPL3 OSGIN2 PABPN1 PAPSS1 PARP15 PCF11 PDE10A PDE3B PDE6A PDE6B PDHX PFDN4 PFKFB3 PGAP1 PGF PGR PHPT1 PI4KA PIGL PKD1L3 PKLR PLA2R1 PLAGL2 PLK1 PLXNB3 PNRC1 POLR1A POLR1B PPIL6 PPM1B PPP1R15B PPP2CA PPP2R3C PRKAR1B PRNP PROCA1 PRP4K PRPF18 PRPF19 PRPF6 PRPS1 PSMB5 PSMC2 PSMC6 PSMD14 PSMD3 PSORS1C1 PTPRC PWP2 RAB23 RAB27A RAB3GAP2 RAB5B RAD1 RAD54B RANBP6 RCL1 REG4 REST RHOU RIMS1 RND3 RNF125 RNGTT RNH1 RORA RPL13 RPL35 RPL38 RPS25 RRM2 RTN4IP1 RYR3 S100A8 S100PBP S100Z S1PR5 SAA4 SART1 SART3 SCCPDH SCD5 SDF2 SEC62 SELENOW SERINC3 SF3B6 SGCG SGK3 SGPL1 SHMT1 SIGLEC15 SIGLEC6 SLC10A4 SLC17A6 SLC22A2 SLC25A28 SLC25A3 SLC25A32 SLC30A7 SLC35A3 SLC35B1 SLC38A3 SLC4A5 SLC5A4 SLC6A11 SLC6A13 SLITRK6 SMARCA5 SMC4 SNORC SNRNP27 SNX21 SOS2 SPACA4 SPINK6 SPO11 SPON1 SPTAN1 SPTBN4 SRPK1 SRSF11 SSPN ST6GAL2 ST7L STAT2 STIL STK4 STX2 STYK1 SUCLG1 SUV39H2 SYN3 SYNE1 SYTL1 TACC3 TACSTD2 TAF12 TAF1A TAF6L TBCD TCOF1 TCP11L2 TESK1 TFB2M TGM4 TGM5 THOC1 THOC5 THOC7 THY1 TLX2 TM9SF3 TMEM41A TMF1 TMPRSS2 TNFSF11 TNFSF4 TNNT3 TNPO1 TP53INP2 TRA2A TREM1 TRIB1 TRPM2 TSPAN2 TSPAN9 TUBA8 TUBB1 TUBGCP3 TXN TXNRD1 U2SURP UBA1 UBA2 UBA52 UBAP2 UBE2H UBE2O UBE3B UCP1 UFM1 UGCG UGT2A3 UIMC1 UQCR10 UQCRC2 USO1 UTF1 UTP11 UTP15 UTP18 UTP6 UTRN VANGL1 VCPIP1 VPS26C VPS35 VSX1 WNT2B WNT4 WNT5A WNT7B XPA XPO1 XRCC2 XRN2 YME1L1 YWHAZ ZAP70 ZMYM5

Column: pone.0042341.s007.xlsx-2C-Unnamed_11
Genes (166): ACTR10 ACTR3 ADCY5 AFG2A AHCTF1 AHSG AHSP AP1B1 ATP5F1A AUH BUB1B BUD31 CATSPER1 CCT3 CCT5 CDC5L CDK4 CEP192 CIZ1 CNTN3 COPS4 COPS8 CORO2A CPSF6 CSE1L CSNK1A1 DARS1 DBT DCTN2 DCTN3 DDX49 DHX29 DKC1 DNTTIP2 EIF2B5 EIF2S1 EIF3G EIF4A1 EIF4A3 EIF6 EN2 ERAP1 EXOSC3 EXOSC4 FANCC FXR2 GFPT1 GNGT1 GOLIM4 GRAP2 GSPT1 HPS4 HSPA8 HTR3C IARS1 IDH2 IL27RA INCENP INHBB IPO11 ISCU ISG20L2 KDSR LMNB1 LSM3 MAN2A1 MAPRE3 MASP1 MCM3AP MCM6 MDN1 MED11 MED23 MED7 MIA3 MNDA MOB4 MPC2 NAA15 NCBP1 NFKB1 NIP7 NKX2-8 NOP53 NSMCE2 NUSAP1 OPA1 OSGIN2 PABPN1 PARP15 PFDN4 PIGL PKD1L3 PLAGL2 PLXNB3 POLR1B PPP2CA PRNP PRP4K PRPF18 PRPF19 PSMB5 PSMC6 PSMD14 PWP2 RAB23 RCL1 REG4 RIMS1 RNF125 RNGTT RORA RPL13 RPL38 RPS25 RRM2 RTN4IP1 SART1 SART3 SF3B6 SGCG SHMT1 SLC17A6 SLC25A28 SLC25A3 SLC35A3 SLC35B1 SMC4 SNRNP27 SNX21 SPACA4 SPINK6 SRPK1 STAT2 STIL STK4 SUV39H2 SYTL1 TACC3 TAF1A TBCD TGM4 THOC1 THOC5 THOC7 THY1 TREM1 TRIB1 TUBGCP3 TXN UBA1 UBA52 UBE2O UCP1 UGT2A3 UQCR10 UQCRC2 USO1 UTP15 UTP18 VCPIP1 VSX1 XPO1 XRN2 YME1L1 ZMYM5

Column: pone.0042341.s007.xlsx-2D-Unnamed_6
Genes (238): AACS ABCA1 ACTR10 ADGRG1 AFG2A AHSG AR ATP5F1C ATP5PO AUH BTLA BUB1B BUD31 CA5B CATSPER1 CCT3 CD36 CDC5L CDV3 CEP192 CLSTN2 COL17A1 COPS2 COPS4 COPS8 COX8C CPSF6 CSE1L CSF3R CSNK1A1 CUL5 CYP17A1 DARS1 DBR1 DBT DCAF1 DCTN2 DCTN3 DDX47 DHX29 DHX33 DHX38 DHX9 DIAPH2 DIS3 DKC1 DNMT3A DNTTIP2 DPF2 DSTYK DYNC1I2 DYNLT3 EIF2B5 EIF3A EIF4A1 EIF6 EN2 ERBB3 ERH ESR2 ETFDH ETV1 EXOC3 EXOSC3 EXOSC4 FADS2 FSCN3 G6PC2 GABBR1 GALNT12 GATA3 GDF2 GPNMB GRAP2 GRM6 GSPT1 GSTT1 HAVCR2 HDAC2 HNF4G HSPA8 IDH2 IFI44 IK IL15 IL18 IL36G INCENP INPP1 IPO11 ISCU JUN KARS1 KAT8 KDSR KEAP1 KIF3C KLHL27 KPNA5 KRTAP19-3 LMNB1 LSM2 LSM3 MAEA MAGOH MAN2A1 MAP3K1 MAPRE3 MCM3AP MCM6 MDN1 MED23 MED7 MIA3 MKRN3 MLH1 MN1 MPC2 NAA15 NCBP1 NFS1 NIP7 NKG7 NKX2-8 NOP53 NPSR1 NUP43 OPA1 OSGIN2 PABPN1 PAPSS1 PARP15 PDE12 PDE6B PDP2 PFDN4 PFKFB3 PKD1L3 PLK1 PLXNB3 PM20D2 POLE4 POLR1A POLR1B POLR1F PPARA PPP1R12B PPP2CA PRKCZ PRNP PRP4K PRPF18 PRPF19 PSMB5 PSMC6 PSMD12 PSMD14 PTPN14 PWP1 PWP2 RAB23 RAB27A RAB5B RACGAP1 RANBP6 RBBP6 RBBP7 RCL1 RFX4 RIMS1 RNF125 RNF6 RPL35 RPL35A RPL38 RPL7A RPP25 RPS25 RPS6 RRS1 RSPH1 S100A8 SART1 SART3 SERINC3 SF3B6 SGCG SGPL1 SLC17A6 SLC25A3 SLC38A4 SLC4A5 SMC4 SNRNP27 SNX20 SNX21 SOX14 SPATA17 SPC24 SPINK6 SRSF11 STK4 SUV39H2 TACC3 TAF1 TBCD TBR1 TCOF1 TESK1 TFB2M TGM4 THOC1 THOC5 THOC7 TMOD2 TP53INP2 TPD52L3 TRIB1 TRPV1 TSPAN9 TUBA8 TUBGCP3 TXN UBA1 UBA2 UBE2O UGCG UQCRC2 USO1 UTP11 UTP15 UTP18 UTP6 XKR6 XPO1 YME1L1 ZC3H18 ZMYM5

Column: pone.0042341.s007.xlsx-2E-Unnamed_6
Genes (258): ABCA1 ACTR10 ACTR3 ADAMTSL5 ADGRG1 AFG2A AHSG ARPC4 ATP5F1A ATP5PF ATP6V0D1 AUH BANP BTLA BUB1B BUD31 CA5B CASP8 CCT8 CD36 CDC42BPA CDC45 CDC5L CDK4 CEP192 CEP97 CHERP CNTN3 CNTNAP2 COL17A1 COPS2 COPS4 COPS8 CPSF6 CSE1L CSNK1A1 DARS1 DBT DCTN2 DCTN3 DDX23 DDX47 DHX29 DHX38 DHX9 DIS3 DKC1 DNTTIP2 DYNC1I2 EIF2B5 EIF2S1 EIF3A EIF3F EIF3L EIF4A1 EIF4A3 EIF6 EN2 EPB42 ERBB3 ERCC6 ERH ESF1 ESR1 ETV1 EXOC3 EXOSC3 EXOSC4 FCSK FMR1NB GABBR1 GATA3 GDF2 GRAP2 GRK2 GSPT1 HDAC2 HERPUD2 HIPK1 HNF4G HPS4 HRG HSPA8 HTR3C IARS1 IFI44 IFNGR1 IL10 IL15 IL18 IL27RA INCENP INHBB IPO11 IPO9 ISCU ISG20L2 JUN KAT8 KCNMB3 KDSR KIF9 KLHL6 KLK14 KRT25 KRTAP4-2 LALBA LDAF1 LMNB1 LPAR1 LSM2 LSM3 MAEA MAGOH MAN2A1 MAPRE3 MCM3AP MCM6 MCM7 MDN1 MED23 MED7 MGA MIA3 MLH1 MN1 MNS1 MOB4 MPC2 NAA15 NCBP1 NEK1 NFS1 NIP7 NKG7 NKX2-8 NOL8 NOP53 NPSR1 NUP43 OPA1 OSGIN2 OVCH2 PABPN1 PARP15 PCF11 PDE6B PDP2 PFDN4 PKD1L3 PLK1 PLRG1 PLXNB3 PNRC1 POLR1A POLR1B PPP2CA PPTC7 PRKAR2B PRNP PRP4K PRPF18 PRPF19 PRPF6 PSMB5 PSMC2 PSMC6 PSMD12 PSMD14 PTPN23 PWP1 PWP2 RAB23 RAB5B RACGAP1 RANBP6 RASAL1 RASGRP3 RBBP6 RBBP7 RCL1 RIMS1 RMI1 RNF125 RNF186 RNF6 RNF7 RPL35 RPL35A RPL38 RPL7A RPP25 RPS25 RRM2 RRS1 RSPH1 S100A8 SAMM50 SART1 SART3 SEC61A1 SEPHS1 SF3B6 SGCG SLC17A6 SLC25A3 SLC35B1 SLC4A5 SMC4 SNRNP27 SNX20 SNX21 SPATA17 SPC24 SPINK6 SRD5A2 SRSF11 STK4 STOM STYK1 SUV39H2 SYT14 TACC3 TAF1 TAF1A TBCD TBR1 TCOF1 TESK1 TGM5 THOC1 THOC5 THOC7 TMEM61 TP53INP2 TPD52L3 TRIB1 TRNAU1AP TRPV1 TUBGCP3 TXN UBA1 UBA52 UBE2O UQCR10 UQCRC2 USO1 UTP11 UTP15 UTP18 UTP6 VCPIP1 VPS35 XPO1 XRN2 YME1L1 ZC3H18 ZMYM5

Column: pone.0042341.s007.xlsx-2F-Unnamed_11
Genes (168): ABCA1 ACTR10 ADGRG1 AFG2A AHSG AUH BUB1B CD36 CDC5L CEP192 COL17A1 COPS2 COPS4 COPS8 CPSF6 CSE1L CSNK1A1 DARS1 DBT DCTN2 DCTN3 DDX47 DHX29 DHX38 DHX9 DIS3 DKC1 DNTTIP2 DYNC1I2 EIF2B5 EIF3A EIF4A1 EIF6 EN2 ERBB3 ERH ETV1 EXOC3 EXOSC3 EXOSC4 GABBR1 GATA3 GDF2 GRAP2 GSPT1 HDAC2 HNF4G HSPA8 IFI44 IL15 IL18 INCENP IPO11 ISCU JUN KAT8 KDSR LMNB1 LSM2 LSM3 MAEA MAGOH MAN2A1 MAPRE3 MCM3AP MCM6 MDN1 MED23 MED7 MIA3 MLH1 MN1 MPC2 NAA15 NCBP1 NFS1 NIP7 NKG7 NKX2-8 NOP53 NPSR1 NUP43 OPA1 OSGIN2 PABPN1 PARP15 PDE6B PDP2 PFDN4 PKD1L3 PLK1 PLXNB3 POLR1A POLR1B PPP2CA PRNP PRP4K PRPF18 PRPF19 PSMB5 PSMC6 PSMD12 PSMD14 PWP1 PWP2 RAB23 RAB5B RACGAP1 RANBP6 RBBP6 RBBP7 RCL1 RIMS1 RNF125 RNF6 RPL35 RPL35A RPL38 RPL7A RPP25 RPS25 RRS1 RSPH1 S100A8 SART1 SART3 SF3B6 SGCG SLC17A6 SLC25A3 SLC4A5 SMC4 SNRNP27 SNX20 SNX21 SPATA17 SPC24 SPINK6 SRSF11 STK4 SUV39H2 TACC3 TAF1 TBCD TBR1 TCOF1 TESK1 THOC1 THOC5 THOC7 TP53INP2 TPD52L3 TRIB1 TRPV1 TUBGCP3 TXN UBA1 UBE2O UQCRC2 USO1 UTP11 UTP15 UTP18 UTP6 XPO1 YME1L1 ZC3H18 ZMYM5

Column: pone.0042341.s007.xlsx-2G-Unnamed_6
Genes (332): ABCA1 ACADSB ACSM3 ACTR10 ACTR3 ADCY5 ADHFE1 AFG2A AGR2 AHCTF1 AHSG AHSP AP1B1 ARAP1 ATF2 ATP5F1A ATP5F1C ATP5MK ATP5PF ATP6V0D1 AUH B3GAT1 BAP1 BCL6 BTG3 BUB1B BUD31 C1S CALB1 CAPNS1 CATSPER1 CCND1 CCT3 CCT5 CD36 CD38 CD3D CDC42EP3 CDC5L CDK4 CEP192 CEP97 CIZ1 CLK1 CLSPN CNGB3 CNTNAP2 COL9A1 COPS2 COPS4 COPS8 COQ7 CORO2A CPSF6 CSE1L CSNK1A1 CTSC CUL5 DARS1 DBR1 DBT DCLRE1B DCTN2 DCTN3 DCTN4 DDX47 DHX29 DHX32 DHX38 DHX9 DISC1 DKC1 DMRT2 DNTTIP2 DSC1 DTX4 DUS3L DYNC1H1 DYRK2 EIF2AK2 EIF2B5 EIF2S1 EIF3G EIF4A1 EIF6 EN2 EPC2 ERAP1 ERBB3 ERCC1 ERICH1 ETV1 EXOC3 EXOSC3 EXOSC4 F9 FANCC FAT1 FMR1NB GABBR1 GAL3ST1 GALNT6 GATA3 GBP1 GEMIN6 GFPT1 GGA1 GLS2 GMPPA GNGT1 GOLIM4 GPX7 GRAP2 GSPT1 GSTT1 GUCY1A2 GZMB HDAC2 HMGCS2 HMMR HNF4G HPS4 HSD17B2 HSPA8 HTR2C HTR3C IARS1 IDH2 IL25 IL27RA INCENP INHBB IPO11 IPO9 ISCU ISG20L2 ITGA8 ITGB8 KAT8 KDSR KLHL27 KLK14 KPNA5 LALBA LAMTOR3 LENG8 LMNB1 LSM2 LSM3 MAGOH MAN2A1 MAP3K9 MAPRE3 MASP1 MCM3AP MCM6 MDH1 MDH1B MDN1 MED11 MED23 MED7 MFAP5 MNDA MOB4 MPC2 MYNN NAA15 NCBP1 NIP7 NKX2-8 NOP53 NPSR1 NQO1 NSMAF NSMCE2 NUP43 NUSAP1 OPA1 OSGIN2 OXER1 PABPN1 PARP15 PATJ PCGF2 PDE10A PDHX PFDN4 PIGL PIP4P2 PKD1L3 PLA2G15 PLAAT3 PLAGL2 PLCG2 PLK1 PLXNB3 PM20D2 POLR1A POLR1B PPM1B PPP2CA PRNP PRP4K PRPF18 PRPF19 PRPF6 PSMB5 PSMC6 PSMD12 PSMD14 PSMD3 PSORS1C1 PTPRC PTTG2 PWP1 PWP2 RAB23 RAB35 RACGAP1 RBBP7 RCL1 REG4 REST RETN RFX4 RIMS1 RNF125 RNF7 RNGTT RPL13 RPL38 RPL7A RPP25 RPS25 RPS6 RRM2 RRS1 RSBN1 RSPH1 RTN4IP1 RYR3 S100A8 S100Z S1PR5 SAA4 SAMM50 SAR1A SART1 SART3 SF3B6 SGCG SGPL1 SHMT1 SLC15A4 SLC17A6 SLC25A28 SLC25A3 SLC35B1 SLC5A4 SMC4 SNRNP27 SNX21 SPACA4 SPC24 SPINK6 SRPK1 SSU72 STAT2 STK4 SUCLG1 SUV39H2 SYF2 SYTL1 TACC3 TACSTD2 TAF12 TAF1A TBCC TBCD TBP TEKT4 TFB2M TGM4 THOC1 THOC5 THOC7 THY1 TMEM154 TMEM17 TP53INP2 TPD52L2 TPD52L3 TREM1 TRIB1 TRIP13 TRNAU1AP TRPV1 TUBA8 TUBGCP3 TXN U2AF1 U2SURP UBA1 UBA2 UBA52 UBE2D1 UBE2O UCP1 UGCG UGT2A3 UIMC1 UQCR10 UQCRC2 USH2A USO1 UTP15 UTP18 UTP6 UTRN VCPIP1 VIP VN1R1 VSX1 WLS WNT2B XKR6 XPA XPO1 XRN2 YME1L1 ZMYM5

Column: pone.0042341.s007.xlsx-2H-Unnamed_6
Genes (233): AACS ABCA1 ABCC8 ACADSB ACTR10 ADGRG1 AFG2A AHSG ARPC4 ATP5PO ATP6V0D1 AUH BUB1B BUD31 CCNA1 CCT8 CD36 CDC42BPA CDC45 CDC5L CEP192 CHD2 CHRNA3 CLSTN2 CNTN3 COL17A1 COPA COPS2 COPS4 COPS8 CPB2 CPSF6 CSE1L CSNK1A1 CYP17A1 DARS1 DBT DCAF1 DCTN2 DCTN3 DDX23 DDX47 DHX29 DHX38 DHX9 DIS3 DKC1 DNTTIP2 DYNC1I2 EIF2B5 EIF3A EIF3F EIF3L EIF4A3 EIF6 EN2 ERBB3 ERH ESR2 ETFDH ETV1 EXOC3 EXOSC3 EXOSC4 FADS2 FNBP4 GABBR1 GATA3 GDF2 GNGT1 GRAP2 GSPT1 GTF2F2 HDAC2 HNF4G HSPA8 IARS1 IDH2 IFI44 IFT54 IK IL15 INCENP INHBB IPO11 ISCU ITGB8 JUN KAT8 KCNMB3 KDSR KLHL27 KLK14 KPNA5 KRTAP4-2 LALBA LDAF1 LMNB1 LSM2 LSM3 MAEA MAGOH MAN2A1 MAPRE3 MARK4 MCM3AP MCM6 MCM7 MDN1 MED23 MED7 MIA3 MLH1 MN1 MOB4 MPC2 MYBL1 NAA15 NCBP1 NEK1 NFS1 NIP7 NKG7 NKX2-8 NOP53 NPSR1 NUP43 OPA1 OVCH2 PABPN1 PARP15 PDE6B PDP2 PFDN4 PKD1L3 PLA2G15 PLK1 PLXNB3 POLR1A PPP2CA PRNP PRP4K PRPF18 PRPF19 PSMB5 PSMC6 PSMD12 PSMD14 PWP1 PWP2 RAB23 RAB27A RAB5B RABGEF1 RACGAP1 RANBP6 RBBP6 RBBP7 RCL1 RIMS1 RNF125 RNF7 RPL35 RPL35A RPL38 RPL7A RPP25 RPS25 RPS6 RRM2 RRS1 RSPH1 S100A8 SAMM50 SART1 SART3 SERINC3 SF3B6 SGCG SLC17A6 SLC22A2 SLC25A3 SLC35B1 SLC38A4 SLC4A5 SMC4 SNRNP27 SNX20 SNX21 SOX14 SPC24 SPINK6 STEAP4 STK4 STYK1 SUV39H2 TACC3 TBCD TBR1 TCOF1 TESK1 TFB2M THOC1 THOC5 THOC7 TMEM61 TP53INP2 TPD52L3 TRIB1 TRNAU1AP TRPV1 TUBA8 TUBGCP3 TXN UBA1 UBA2 UBA52 UBE2O UGCG UQCR10 UQCRC2 USO1 UTP11 UTP15 UTP18 UTP6 VCPIP1 VPS35 XPO1 XRN2 YME1L1 ZC3H18 ZMYM5

Column: pone.0042341.s007.xlsx-2I-Unnamed_12
Genes (156): ABCA1 ACADSB ACTR10 AFG2A AHSG ATP6V0D1 AUH BUB1B BUD31 CD36 CDC5L CEP192 COPS2 COPS4 COPS8 CPSF6 CSE1L CSNK1A1 DARS1 DBT DCTN2 DCTN3 DDX47 DHX29 DHX38 DHX9 DKC1 DNTTIP2 EIF2B5 EIF6 EN2 ERBB3 ETV1 EXOC3 EXOSC3 EXOSC4 GABBR1 GATA3 GNGT1 GRAP2 GSPT1 HDAC2 HNF4G HSPA8 IARS1 IDH2 INCENP INHBB IPO11 ISCU ITGB8 KAT8 KDSR KLK14 KPNA5 LALBA LMNB1 LSM2 LSM3 MAGOH MAN2A1 MAPRE3 MCM3AP MCM6 MDN1 MED23 MED7 MOB4 MPC2 NAA15 NCBP1 NIP7 NKX2-8 NOP53 NPSR1 NUP43 OPA1 PABPN1 PARP15 PFDN4 PKD1L3 PLA2G15 PLK1 PLXNB3 POLR1A PPP2CA PRNP PRP4K PRPF18 PRPF19 PSMB5 PSMC6 PSMD12 PSMD14 PWP1 PWP2 RAB23 RACGAP1 RBBP7 RCL1 RIMS1 RNF125 RNF7 RPL38 RPL7A RPP25 RPS25 RPS6 RRM2 RRS1 RSPH1 S100A8 SAMM50 SART1 SART3 SF3B6 SGCG SLC17A6 SLC25A3 SLC35B1 SMC4 SNRNP27 SNX21 SPC24 SPINK6 STK4 SUV39H2 TACC3 TBCD TFB2M THOC1 THOC5 THOC7 TP53INP2 TPD52L3 TRIB1 TRNAU1AP TRPV1 TUBGCP3 TXN UBA1 UBA2 UBA52 UBE2O UGCG UQCR10 UQCRC2 USO1 UTP15 UTP18 UTP6 VCPIP1 XPO1 XRN2 YME1L1 ZMYM5

Column: pone.0042341.s007.xlsx-2J-Unnamed_6
Genes (113): ADGRG1 AHCTF1 AHSG ARPC4 ASH2L ATP6V0D1 ATP6V1G1 BUB1B BUD31 CCT5 CD36 CEP192 CEP97 CNTN3 COL17A1 COL4A3 COPS2 COPS5 CST2 DBT DCAF1 DCTN3 DDX47 DHX38 DHX9 DIS3 DNTTIP2 EIF2B5 EIF2S1 EN2 ERH EXOSC3 EXOSC4 FANCC FGFR3 FTO GABBR2 GNPAT GRAP2 GSPT1 IARS1 IARS2 IL1R2 IMP4 INCENP INTS7 ISCU KAT8 LSM3 MAGOH MAPRE3 MCM6 MED23 MMP12 MPC2 MSMO1 MUC19 NAA15 NCBP1 NEK11 NIP7 NKX2-8 NPSR1 NUDT21 OPA1 PABPN1 PARP15 PFDN4 PKD1L3 PLXNB3 POLE POLI POLR1A POLR1B PRPF18 PRPF4 PSMD14 PUF60 PWP2 RAB5B RACGAP1 RBX1 RCL1 RNF6 RPL11 RPL7A RPP25 RPS17 RPS25 RPS6 RRM2 SAMM50 SART1 SFPQ SIRPG SLC25A3 SLC4A5 SLC9A6 SMC4 SNX21 SPATA17 SPP2 SUV39H2 TBCD TRNT1 TUBGCP3 TXN UBA1 UTP11 UTP15 UTP18 XPO1 ZMYM5

Column: pone.0042341.s007.xlsx-2K-Unnamed_6
Genes (78): ADGRG1 AHCTF1 ASH2L ATP6V0D1 CCNK CCT5 CCT8 CDC5L CDKL1 CEP192 CHRM1 COPS5 CPSF6 CSE1L CTSH DBT DCAF1 DDX47 DHX9 DYNC1I2 DYNLT3 EIF3F EN2 EXOSC4 GNPAT GRAP2 GSPT1 HMMR IARS1 INCENP INTS7 ISCU KAT8 KDSR LSG1 LSM3 MAGOH MAN2A1 MED23 MPC2 NAA15 NFS1 NIP7 NOP53 NUDT21 OPA1 PABPN1 PKD1L3 POLR1A POLR1D PPP2CA PRPF18 PSMB5 PSMD12 PWP2 RBX1 RCL1 RPL35A RPP25 RPS25 RRS1 SART1 SF3B6 SLC17A6 SLC25A3 SMC4 SPINK6 SPP2 SUV39H2 TACC3 TBCD TUBGCP3 TXN UBA1 UGCG UTP11 UTP15 XPO1

Column: pone.0042341.s007.xlsx-2L-Unnamed_11
Genes (49): ADGRG1 AHCTF1 ASH2L ATP6V0D1 CCT5 CEP192 COPS5 DBT DCAF1 DDX47 DHX9 EN2 EXOSC4 GNPAT GRAP2 GSPT1 IARS1 INCENP INTS7 ISCU KAT8 LSM3 MAGOH MED23 MPC2 NIP7 NUDT21 OPA1 PABPN1 PKD1L3 POLR1A PRPF18 PWP2 RBX1 RCL1 RPP25 RPS25 SART1 SLC25A3 SMC4 SPP2 SUV39H2 TBCD TUBGCP3 TXN UBA1 UTP11 UTP15 XPO1

Column: pone.0042341.s007.xlsx-2M-Unnamed_6
Genes (166): ABCA1 ACTR10 ADGRG1 AFG2A ASH2L ATP5F1C ATP6V0D1 AUH BUD31 CATSPER1 CCNK CCT3 CCT5 CCT8 CD1C CD36 CDC5L CEP192 CHRM1 COL17A1 COL4A3 COPS2 COPS5 COPS8 CSE1L CYBB DAP3 DBT DCAF1 DCTN2 DCTN3 DDX23 DDX47 DHX38 DHX9 DNAJA1 DNTTIP2 EIF2B5 EIF3F EIF3G EIF4A1 EIF4A3 EN2 ERH EXOSC4 GABBR1 GAR1 GNPAT GRAP2 GSPT1 HDAC2 HMMR HSPA8 IARS1 IARS2 IFI44 IK IL15 IMP4 INHBB INTS7 IPO11 ISCU ISG20L2 KAT8 KDSR KIF23 KPNB1 LMNB1 LSG1 LSM2 LSM3 MAD2L1 MAEA MAGOH MAN2A1 MAPRE3 MCM6 MDN1 MED11 MED23 MED7 MINK1 MPC2 MUC19 NAA15 NCBP1 NIP7 NKX2-8 NOP53 NUDT21 NUP43 OPA1 PABPN1 PARP15 PDE6B PITPNM1 PLK1 PLXNB3 PNPT1 POLE POLE4 POLR1A POLR1B PPP2CA PRIMPOL PRP4K PRPF18 PRPF6 PSMC6 PSMD1 PSMD12 PSMD14 PUF60 PWP2 RAB23 RAB5B RACGAP1 RBBP6 RBBP7 RBX1 RCL1 RPL35 RPL35A RPL7A RPP25 RPS25 RRM2 RRS1 S100A8 SAMM50 SART1 SART3 SF3B6 SFPQ SGCG SLC17A6 SLC25A3 SLC4A5 SMC4 SNRNP27 SNX21 SPINK6 SPP2 SUV39H2 TACC3 TAF12 TBCD THOC1 THOC5 THOC7 TP53INP2 TPD52L2 TRIB1 TSR2 TUBGCP3 TXN U2AF1 UBA1 UBA2 UBA52 UGCG UTP11 UTP15 UTP18 XPO1

Column: pone.0042341.s007.xlsx-2N-Unnamed_6
Genes (170): ABCA1 ADGRG1 AFG2A AHCTF1 AHSG ASH2L ATP5F1A ATP6V0D1 BUB1B CCNK CCT3 CCT5 CD1C CD36 CD53 CDC45 CEP192 CHRM1 CNTN3 COL17A1 COL4A3 COPG1 COPS2 COPS5 COPZ2 CPSF6 CSE1L CUL4B DAP3 DARS1 DBT DCTN2 DCTN3 DDX21 DDX47 DHX38 DHX9 DIDO1 DNAJA1 DNASE2 DYNC1H1 DYNC1I2 DYNLT3 EIF2S1 EIF4A1 EIF6 EMG1 EN2 ERH EXOC3 EXOSC4 GNPAT GRAP2 GSPT1 HDAC2 HIPK1 HMMR HSPA9 IARS1 IDH2 IFI44 IK IL15 INCENP INTS7 ISCU ISG20L2 KARS1 KAT8 KDSR KIF23 KPNB1 LMNB1 LSG1 LSM3 LSM4 MAD2L1 MAEA MAGOH MAN2A1 MAPRE3 MCM6 MED11 MED23 MINK1 MPC2 MUC19 NAA15 NCBP1 NDUFB10 NIP7 NKX2-8 NOP53 NUDT21 NUP43 OPA1 PABPN1 PARP15 PDE6B PKD1L3 PLK1 PLRG1 PLXNB3 POLE POLR1A POLR1B PPP2CA PRIMPOL PRP4K PRPF18 PRPF6 PSMC3 PSMD1 PSMD12 PSMD14 PUF60 PWP2 RAB23 RAB5B RABGEF1 RACGAP1 RASGRP3 RBBP6 RBBP7 RBX1 RCL1 RNF20 RPL35A RPL38 RPP25 RPS17 RPS25 RRM2 RRS1 SAMM50 SART1 SF3B6 SFPQ SGCG SIPA1L2 SIRPG SLC17A6 SLC25A3 SLC4A5 SMC4 SNX21 SPATA17 SPINK6 SPP2 SRFBP1 SUV39H2 TACC3 TBCD THOC1 THOC5 THOC7 TP53INP2 TRNT1 TSR2 TUBGCP3 TXN UBA1 UGCG UTP15 UTP18 UTP4 VPS35 XPO1 ZC3H18 ZMYM5

Column: pone.0042341.s007.xlsx-2O-Unnamed_11
Genes (123): ABCA1 ADGRG1 AFG2A ASH2L ATP6V0D1 CCNK CCT3 CCT5 CD1C CD36 CEP192 CHRM1 COL17A1 COL4A3 COPS2 COPS5 CSE1L DAP3 DBT DCTN2 DCTN3 DDX47 DHX38 DHX9 DNAJA1 EIF4A1 EN2 ERH EXOSC4 GNPAT GRAP2 GSPT1 HDAC2 HMMR IARS1 IFI44 IK IL15 INTS7 ISCU ISG20L2 KAT8 KDSR KIF23 KPNB1 LMNB1 LSG1 LSM3 MAD2L1 MAEA MAGOH MAN2A1 MAPRE3 MCM6 MED11 MED23 MINK1 MPC2 MUC19 NAA15 NCBP1 NIP7 NKX2-8 NOP53 NUDT21 NUP43 OPA1 PABPN1 PARP15 PDE6B PLK1 PLXNB3 POLE POLR1A POLR1B PPP2CA PRIMPOL PRP4K PRPF18 PSMD1 PSMD12 PSMD14 PUF60 PWP2 RAB23 RAB5B RACGAP1 RBBP6 RBBP7 RBX1 RCL1 RPL35A RPP25 RPS25 RRM2 RRS1 SAMM50 SART1 SF3B6 SFPQ SGCG SLC17A6 SLC25A3 SLC4A5 SMC4 SNX21 SPINK6 SPP2 SUV39H2 TACC3 TBCD THOC1 THOC5 THOC7 TP53INP2 TSR2 TUBGCP3 TXN UBA1 UGCG UTP15 UTP18 XPO1

Column: pone.0042341.s007.xlsx-2P-Unnamed_6
Genes (222): ACADM ACSM3 ADCK5 ADGRG1 AFG2A AHCTF1 AHSG AKAP8 ANGPTL5 ARPC4 ASH2L ATP1A1 ATP1B4 ATP5F1C ATP6V0D1 AUH BLM BUB1B CATSPER1 CCNK CCT3 CCT5 CD36 CDC5L CEP192 CEP97 CHRM1 CNTN3 COL11A2 COL17A1 COL4A3 COPS2 COPS4 COPS5 COPS8 CPSF6 CSE1L CSNK1A1 CTSH CUL3 CYBB CYP17A1 DAP3 DARS1 DBT DCAF1 DCTN2 DCTN3 DDX47 DHX9 DIABLO DIS3 DNTTIP2 DPYSL4 DYNC1I2 EIF2B5 EIF2S1 EIF3F EIF4A1 EMG1 EN2 ERH EXOSC3 EXOSC4 FBXO9 FRS3 FTO GABBR1 GAR1 GNGT1 GNPAT GPR3 GRAP2 GSPT1 HIPK1 HMMR HSPA4 IARS1 IARS2 IK IL15 IL1R2 ILF3 IMP4 INCENP INHBB INTS7 IPO11 IPO7 ISCU ISG20L2 KAT8 KDSR KIF23 KPNB1 KRTAP10-2 KRTAP12-2 LALBA LHFPL6 LMNB1 LSG1 LSM2 LSM3 LSM4 LUC7L3 MAD2L1 MAEA MAGOH MAN2A1 MCM6 MED12 MED23 MED7 MIA3 MINK1 MPC2 MUC19 NAA15 NAGA NCBP1 NEK11 NFS1 NIP7 NKX2-8 NOP53 NUDT21 OPA1 PABPN1 PAPSS1 PARP15 PFDN4 PITPNM1 PKD1L3 PLAAT3 PLPP3 PLXNB3 PNPT1 POLE POLR1A POLR1B PON2 PPA1 PPP1R12A PPP2CA PRIMPOL PRPF18 PRPF4 PSMC3 PSMC5 PSMC6 PSMD12 PSMD14 PUF60 PWP2 RAB23 RAB2B RAB5B RACGAP1 RASGRP3 RBBP7 RBX1 RCL1 RIMS1 RND3 RNF125 RNF6 RPL13 RPL35A RPL38 RPL7A RPP25 RPS25 RRM2 RRS1 SAMM50 SART1 SART3 SF3B6 SFPQ SGCG SHMT1 SIRPG SLC17A6 SLC25A3 SLC2A1 SLC4A5 SMC4 SNRNP27 SNX21 SPINK6 SPP2 SUV39H2 TACC3 TBCD THOC1 THOC5 THY1 TMEM41A TP53INP2 TPD52L2 TPD52L3 TRNT1 TSR2 TTLL6 TUBB4B TUBGCP3 TXN UBA1 UBA2 UBQLN1 UGCG UQCR10 UQCRC2 UTP11 UTP15 UTP18 XPA XPO1 XPR1 YME1L1 ZC3H18 ZMYM5

Column: pone.0042341.s007.xlsx-2Q-Unnamed_6
Genes (359): ABCA1 ACTR10 ACTR2 ACTR3 ADGRG1 ADSL AFF4 AFG2A AGTPBP1 AHCTF1 AHSG ANAPC4 ANO10 ARAP1 ARPC4 ASH2L ATP1A1 ATP5F1A ATP5F1C ATP5PF ATP6V0D1 AUH BAG2 BLM BTAF1 BUB1B BUD31 C5AR2 CA5B CATSPER1 CCN5 CCNC CCNK CCT3 CCT5 CCT8 CD1C CD36 CDC45 CDC5L CDK4 CEP192 CHERP CHMP2B CHRM1 CIZ1 CLPP CNTN3 COL17A1 COL4A3 COPS2 COPS4 COPS5 COPS8 COPZ2 COQ2 COX6C CPSF6 CRYBG2 CSE1L CSNK1A1 CTNNAL1 CUL3 CUL4B CYBB CYP17A1 DAP3 DARS1 DBT DCAF1 DCTN2 DCTN3 DDOST DDX21 DDX23 DDX47 DDX49 DDX6 DHX29 DHX38 DHX9 DIDO1 DIS3 DKC1 DLGAP5 DNAJA1 DNAJC13 DNASE2 DNMT3A DNTTIP2 DYNC1H1 DYNC1I2 DYNLT3 DYRK1A EIF2B5 EIF2S1 EIF3F EIF3G EIF4A1 EIF4A3 EIF6 EMG1 EN2 EOMES EPC2 ERBB3 ERBB4 ERH ERN2 ETV1 EXOC3 EXOSC3 EXOSC4 FGF12 FGFBP1 FMR1NB G6PC2 GABBR1 GAR1 GATA3 GDF2 GNGT1 GNPAT GPC1 GRAP2 GSPT1 GTF3A H3C8 HADHB HDAC2 HEPHL1 HIPK1 HMMR HNF4G HSPA8 HSPA9 HTR3C HVCN1 IARS1 IARS2 IDH2 IFI44 IK IL15 IL1R2 IL27RA ILF3 IMP4 INCENP INHBB INTS7 IPO11 IPO7 ISCU ISG20L2 JPH3 KARS1 KAT8 KCNMB3 KDSR KIF23 KLK14 KPNB1 KRTAP15-1 LALBA LMNB1 LSG1 LSM2 LSM3 LSM4 MAD2L1 MAEA MAGOH MAN2A1 MAPRE3 MCM6 MCM7 MDN1 MED11 MED23 MED7 MGA MIA3 MINK1 MLH1 MOB4 MPC2 MUC19 NAA15 NARS1 NCAPG NCBP1 NDUFB10 NFS1 NIP7 NKG7 NKX2-8 NOL8 NOP53 NPSR1 NTSR2 NUDT21 NUP43 OPA1 PABPN1 PADI6 PARP15 PCCA PCF11 PDE6B PDP2 PFDN4 PFDN6 PITPNM1 PKD1L3 PLAA PLK1 PLRG1 PLXNB3 PNPT1 PNRC1 POLD1 POLE POLR1A POLR1B POLR1F PPP1R8 PPP2CA PPP2R3C PRIMPOL PRNP PRP4K PRPF18 PRPF39 PRPF4 PRPF6 PSG11 PSMB5 PSMC2 PSMC3 PSMC5 PSMC6 PSMD1 PSMD12 PSMD14 PUF60 PWP1 PWP2 RAB23 RAB5B RABGEF1 RACGAP1 RASGRP3 RBBP6 RBBP7 RBBP9 RBX1 RCE1 RCL1 RFTN1 RIMS1 RLF RNF125 RNF186 RNF20 RNF6 RNF7 RPL11 RPL13 RPL35 RPL35A RPL38 RPL7A RPP25 RPS17 RPS25 RPS6 RRM2 RRS1 RSPH1 S100A8 SAMM50 SART1 SART3 SDF2 SF3B6 SFPQ SGCG SHMT1 SIPA1L2 SIRPG SLC16A13 SLC17A6 SLC25A3 SLC35B1 SLC39A7 SLC4A5 SLC6A5 SMC4 SNRNP27 SNX20 SNX21 SPATA17 SPC24 SPINK6 SPP2 SRFBP1 SRPK1 SSU72 STK4 SUV39H2 TACC3 TAF1 TAF12 TAF5 TBCD TCOF1 THOC1 THOC5 THOC7 TIGD2 TOP3A TOR1B TP53INP2 TPD52L2 TPD52L3 TPX2 TRIB1 TRIP13 TRNT1 TRPA1 TRPC7 TRPV1 TSR2 TTK TTLL6 TUBGCP3 TXN U2AF1 UBA1 UBA2 UBA52 UGCG UQCR10 UQCRC2 USO1 UTP11 UTP15 UTP18 UTP4 UTP6 VN1R1 WDR82 XPO1 YME1L1 ZBED1 ZC3H18 ZMYM5 ZNF280A

Column: pone.0042341.s007.xlsx-2R-Unnamed_11
Genes (183): ADGRG1 AFG2A AHCTF1 AHSG ARPC4 ASH2L ATP1A1 ATP5F1C ATP6V0D1 AUH BLM BUB1B CATSPER1 CCNK CCT3 CCT5 CD36 CDC5L CEP192 CHRM1 CNTN3 COL17A1 COL4A3 COPS2 COPS4 COPS5 COPS8 CPSF6 CSE1L CSNK1A1 CUL3 CYBB CYP17A1 DAP3 DARS1 DBT DCAF1 DCTN2 DCTN3 DDX47 DHX9 DIS3 DNTTIP2 DYNC1I2 EIF2B5 EIF3F EIF4A1 EMG1 EN2 ERH EXOSC3 EXOSC4 GABBR1 GAR1 GNGT1 GNPAT GRAP2 GSPT1 HIPK1 HMMR IARS1 IARS2 IK IL15 IL1R2 ILF3 IMP4 INCENP INHBB INTS7 IPO11 IPO7 ISCU ISG20L2 KAT8 KDSR KIF23 KPNB1 LALBA LMNB1 LSG1 LSM2 LSM3 LSM4 MAD2L1 MAEA MAGOH MAN2A1 MCM6 MED23 MED7 MIA3 MINK1 MPC2 MUC19 NAA15 NCBP1 NFS1 NIP7 NKX2-8 NOP53 NUDT21 OPA1 PABPN1 PARP15 PFDN4 PITPNM1 PKD1L3 PLXNB3 PNPT1 POLE POLR1A POLR1B PPP2CA PRIMPOL PRPF18 PRPF4 PSMC3 PSMC5 PSMC6 PSMD12 PSMD14 PUF60 PWP2 RAB23 RAB5B RACGAP1 RASGRP3 RBBP7 RBX1 RCL1 RIMS1 RNF125 RNF6 RPL13 RPL35A RPL38 RPL7A RPP25 RPS25 RRM2 RRS1 SAMM50 SART1 SART3 SF3B6 SFPQ SGCG SHMT1 SIRPG SLC17A6 SLC25A3 SLC4A5 SMC4 SNRNP27 SNX21 SPINK6 SPP2 SUV39H2 TACC3 TBCD THOC1 THOC5 TP53INP2 TPD52L2 TPD52L3 TRNT1 TSR2 TTLL6 TUBGCP3 TXN UBA1 UBA2 UGCG UQCR10 UQCRC2 UTP11 UTP15 UTP18 XPO1 YME1L1 ZC3H18 ZMYM5
